Paper: PMC7906176
Source: Rummagene, which extracts columns of genes from supplementary tables. Genes are given as human symbols even where the study used another organism, and not in the table's order.

Column: aging-13-202411-s002.docx-0-Unnamed_0
Caption: that met our selection criteria in pan-cancer analysis are shown in Figure 1A and **Supplementary Table 1**
Genes (15): HNRNPA0, HNRNPA1, HNRNPA2B1, HNRNPC, HNRNPD, HNRNPF, HNRNPK, HNRNPL, HNRNPM, HNRNPR, HNRNPU, PCBP1, PTBP1, RBMX, SYNCRIP
